Paper: PMC8471619
Source: Rummagene, which extracts columns of genes from supplementary tables. Genes are given as human symbols even where the study used another organism, and not in the table's order.

Column: antioxidants-10-01450.nxml--Causative_Gene
Caption: but polyQ tracts in patients contain more than 40 and sometimes over 100 glutamines (**Table 1**)  Genes involved in the pathogenesis of polyQ diseases along with their manner of transmission and the number of repeats that characterize them as normal or pathogenicATXN1ATXN2ATXN3CACNAIAATXN7TBPATN1ARHTT
Genes (8): AR ATN1 ATXN1 ATXN2 ATXN3 ATXN7 HTT TBP
